Paper: PMC7674601
Source: Rummagene, which extracts columns of genes from supplementary tables. Genes are given as human symbols even where the study used another organism, and not in the table's order.

Column: mmc3.xlsx-i-CR-CNV-Gene_Name
Genes (237): CEACAM1, FIMP1, HCK, TMTC2, RUMY1, PRNP, ZNG1A, SPATA31C1, ADISSP, ANKRD30B, KCNJ15, ZFP90, RANBP2, SLC7A14, SCP2D1, CEP250, NBPF15, EYA1, PCNA, TPTE, NOMO1, FAM90A7, GTSF1L, PANK2, EEF2KMT, SYT15, HSD17B2, NUMBL, DEFB103A, LRRC37B, FBXO25, INTS4, TMEM230, PTP4A3, VMO1, PGA4, DEFB104B, URI1, ZNF716, CCN5, DEF8, SIGLEC14, ABCA8, CIMIP1, SEMA3C, NOL4L, PDPR, ROCK1, ATAD5, ZGPAT, IL9R, TMX1, NOMO3, DEFB104A, B3GALT2, SSX4, AACS, FAM25A, FAM86B1, BFSP1, NXF2, TTC28, SORCS1, PHACTR3, CLEC18C, SLX4, LIMS4, LIME1, TRPC4AP, OTULINL, MRPL43, CRACR2A, DBNDD1, ALG1L2, TAB2, WASHC2A, KRT81, ZNG1B, CLEC18B, INTS14, PTPRA, ST6GAL2, AGXT2, SLC13A3, POLR2J3, STRC, RAB39B, PRPF6, HERC2, HGH1, SLITRK1, ZNF493, DTNA, GSTM1, ARL17B, MS4A6A, ARHGAP39, DEFA5, FZD1, CISD2, GPR161, EPPIN-WFDC6, IGF1, VCF2, AGAP4, POTEE, PDE4DIP, RAB5IF, BCL9, AMHR2, CST5, SIGLEC6, NEB, DLGAP4, BMS1, PMFBP1, GPHRB, DEFB108B, ACTL10, SYNDIG1, EEIG2, TMEM191B, RPS17, CLEC18A, SLC16A9, ZBTB49, PRKAG3, CSNK1G3, PTHLH, SSX3, LONRF3, SPANXN2, BTNL3, NRSN1, RPRD1A, RBL1, ASMT, CRLF2, CELF4, NAIP, SDK1, GTF2H2C_2, BCL2A1, L3MBTL1, AHCY, NOMO2, MGLL, PSMG2, DPY19L2, GSTT4, UNC45B, MANF, GAGE2B, SLC44A5, SETD1A, PASK, XAGE1B, NKD2, MYLK2, POTEH, ZNF532, C20orf144, OR2V1, INSM1, AP5S1, NOL3, L3MBTL4, ZNF276, LILRA3, SYCP1, LRRC37A2, CCNT1, SCAND1, ARHGAP23, CDS2, CDH4, MAFB, AMOTL1, NPTX2, FAM153A, APTX, ANKRD35, XYLT1, POTEC, KIF16B, SRMS, DNAAF9, PRELP, TNFRSF6B, PDE9A, TP53TG5, TCP10L, BRMS1, NFKBIB, CCDC144A, P2RX1, DUSP8, FBLN7, FAM110A, CT45A3, PIK3R4, PPP2R3B, EDN3, DCLK1, DSN1, RPN2, RGPD5, EGFLAM, MEP1A, GYPE, CTSZ, ONECUT1, DAZAP2, OPN1MW2, SSTR5, SPAG11B, NPIPA3, DEFB124, KLK3, NCF1, MS4A8, SMG1, DMBT1, AMY1A, RGPD6, ZNF678, SETX, NBPF10, ANAPC1, ATOH1, ADGRL3, MIMS1, ZNF583, TP53TG3C, PRDX4, POTEF, NEK11

Column: mmc3.xlsx-tumor-CNV-Gene_Name
Genes (295): CLEC18C, ALG1L2, CIMIP1, INTS12, KRT81, MS4A6A, AGAP4, DEF8, STK35, GALNT11, SYT15, NCBP2, ATP7B, KLK3, FAM91A1, CST5, XYLT1, ZNG1B, MAPRE1, NXF2B, SIGLEC5, GPHRB, ARHGAP23, ZNF135, DSN1, CSPG5, SLC7A14, TMEM141, DEFB103A, RAB39B, POTEF, DPY19L2, RUNX2, HLA-DRB5, TEFM, GAGE2B, RUFY3, GTF2H2C_2, GSTT4, LONRF3, NPTX2, ASB8, SPATA31G1, NKD2, PRPF6, PHACTR3, NOL3, TCP10L, NEB, SERTM1, PDPR, SLC25A17, NOMO2, FZD1, DCC, MAFA, GRAMD2B, MYLK2, LRSAM1, POSTN, GSTM1, RAB43, ZNF251, SYNDIG1, NSFL1C, NBPF15, BCKDHA, NCOA3, SQOR, FAM219A, FAM153A, NFKBIB, IGF1, AOX1, PDCD2, LILRA3, PRNP, SDCBP, RXFP2, CHMP4A, ZNF74, ARL6IP1, NOMO3, ZNF141, CC2D2B, TMEM191B, FGF9, UTRN, SLC4A11, CDK20, DEFA5, PHF8, DMBT1, APOBEC3H, DAZAP2, AGER, SSTR5, GAPVD1, OPN1MW, AMHR2, PHF21B, N4BP2L2, SP3, DCAF4L2, DEFB108B, NBEA, ACKR2, CCN5, GNA14, SLC39A4, SHISA2, CXXC4, PASK, TP53TG5, CHMP7, RGMB, ZNF678, NXF2, TASOR, ZSCAN22, ANAPC1, AP5S1, ANKRD30B, LRRC37A2, NOMO1, TPTE, ST6GAL2, TPTE2, SLC13A3, DEFB104A, SRMS, FRG2, CD86, UBAC1, KHDRBS2, AKAP11, RANBP2, ZNG1A, DBNDD1, TNFRSF6B, XAGE1B, TERF1, MEP1A, ICE2, ZNF596, PCDH15, POMT1, RIMKLB, NAIP, SORCS1, SMG1, RALGPS1, CISD2, GMPR, SPAG11B, SYCP1, SEC16B, TRMT6, PGA4, PCNA, TTC28, PRDX4, AACS, NEK11, PANK2, BFSP1, TPCN2, GKAP1, LRRC30, TCEAL2, CDH6, FBXO25, DLGAP4, LRRC37A3, EEIG2, HTR3D, MAPK6, GAB4, SLC7A1, GM2A, CLEC18B, TSC22D1, SHLD1, EEF2KMT, GHRH, ZNF493, ABCA8, LETM2, MAB21L1, IL9R, AGXT2, BMS1, RBL1, SPMIP6, PLG, HNRNPH1, TMTC2, ABCE1, VCF2, CALR3, SLBP, SUCLA2, TOR2A, TMEM91, ANKRD35, RAB5IF, EBF4, NPIPA3, BCL9, ACTL10, RGPD5, OGG1, SIRPD, FAM86B1, SEC14L6, PDE10A, SYNE2, SPATA31C1, INTS14, TUBA8, STRC, EPPIN, RALGAPA2, MYO16, ZFP90, FSCB, UNC45B, SEMA3C, MRPL43, PAK5, PI4KA, SLC52A3, P2RX1, RFC3, TRPC4AP, CRACR2A, DEFB124, TP53TG3B, BCL2A1, FAM90A7, RANBP6, POTEH, CLEC18A, STK38L, KCTD14, CD209, LRIG3, SLAIN1, RBM39, ZNF99, MUC6, ZNF780A, SOX1, HSCB, PDE4DIP, TMEM255B, POTEC, HGH1, LIME1, CCDC107, NUTM2A, KCNQ2, VEGFA, PRELID3B, RUMY1, GTSF1L, RPS17, PELI3, NBPF10, POLR2J3, ZFAND3, ADISSP, ADGRL3, WASHC2A, KLHL6, TMEM230, C22orf39, DGAT1, POTEE, L3MBTL1, SSX2B, CDS2, ARL17B, RXRA, KIF16B, SSX4, AMY1A, NCF1, LRRC37B, CNMD, IL21, MAFB, FLT1, AHCY, ERG
